Gene lists read by software from the paper's tables and supplementary files (Rummagene). Names were converted to human gene symbols, whatever the organism studied; row order is not kept.

Genes (6): PIM2 PIM3 STK40 TRIB1 TRIB2 TRIB3
Column: 41419_2024_6465_MOESM1_ESM.pdf-0-PIM1

Paper: PMC10799855
